Paper: PMC9493369
Gene lists read by software from the paper's tables and supplementary files (Rummagene). Names were converted to human gene symbols, whatever the organism studied; row order is not kept.

Column: Table_7.XLSX-2-Unnamed_3
Caption: were first identified as being related to organic acid metabolism and transport in pineapple (**Supplementary Table 7**)  Click here for additional data file
Genes (6): A4GALT, CS, GAD1, KLK15, MDH2, PDP1
